Paper: PMC6138703
Source: Rummagene, which extracts columns of genes from supplementary tables. Genes are given as human symbols even where the study used another organism, and not in the table's order.

Column: 41431_2018_172_MOESM4_ESM.docx-0-Gene
Caption: 6q11-6q15 region and with a HI score HI <50% (https://decipher.sanger.ac.uk) is given in Table S**3**  Table S3
Genes (62): ADGRB3, AKIRIN2, B3GAT2, BACH2, BCKDHB, CDC50A, CGA, CNR1, COL12A1, COL19A1, COL9A1, COX7A2, CYB5R4, DOP1A, EEF1A1, ELOVL4, EPHA7, EYS, FAM135A, FILIP1, GABRR1, GABRR2, HMGN3, HTR1B, HTR1E, IBTK, KCNQ5, KHDRBS2, LCA5, LMBRD1, LYRM2, MAP3K7, MDN1, ME1, MRAP2, MTO1, MYO6, NT5E, ORC3, PGM3, PHF3, PHIP, PM20D2, PNRC1, PTP4A1, RARS2, RIMS1, RNGTT, SENP6, SH3BGRL2, SLC17A5, SLC35A1, SMAP1, SMIM8, SNAP91, SNX14, SRSF12, SYNCRIP, TBX18, TENT5A, TTK, ZNF292
